Paper: PMC8103100
Gene lists read by software from the paper's tables and supplementary files (Rummagene). Names were converted to human gene symbols, whatever the organism studied; row order is not kept.

Column: EMMM-13-e13466-s016.xlsx-Table_EV3-elements
Caption: genes (enriched) have been selected and common genes are SMAD3, BIRC3, and SLC9A5 (Table **EV3**)  Table EV3  Click here for additional data file
Genes (18): CHRNA10 FA2H SEMA3B AFAP1 GPATCH4 F8 ACSM2B YAP1 ASIC2 GAGE1 MYL6 DCAF17 JPH2 SLC25A41 PDGFRB YY2 ANGPT4 ZNF181

Column: EMMM-13-e13466-s014.xlsx-tumor_growth_genes-Tumor_growth_genes; EMMM-13-e13466-s014.xlsx-enrichr_analysis-Tumor_growth_genes
Caption: et al, 2015; Hugo et al, 2015b. The majority of the tumor‐promoting genes (Table **EV4**)  Table EV4  Click here for additional data file
Genes (34): KIF3B ACSM2B CDKN2C BIRC3 RAD18 SLC25A41 GADL1 SMAD3 ANGPT4 GTF2A1 AFAP1 HEPACAM2 ITPRID2 YAP1 FAM9A FBXO38 SLC9A5 TGIF1 KLK8 RRAD PCOLCE CRYGB LCE1D TMEM59L GAGE1 DCAF17 PDE6A ARL13B AGAP9 KCNQ3 SREK1 VAV1 YY2 SGMS2

Column: EMMM-13-e13466-s002.xlsx-7-symbol
Caption: 100 fold (tumors versus BRAFi‐resistant cells (in vitro)). Raw data are available in Table **EV7**  Table EV7  Click here for additional data file
Genes (90): GAGE1 MRPL46 PI4K2B SCN8A ZEB2 VPS51 CLDN7 OR52B6 TIPARP ZNF782 HARS2 SMAD3 GARIN1A PDGFRB B4GALT5 SLC25A41 TIMM9 ST6GALNAC1 VAV1 AGA ZBTB4 ZNF350 CHMP6 ODF4 IL6 EGFR CRIPT PLAGL1 EPHB1 STEEP1 CCN5 GALNT11 SEMA3B OR5D13 AFAP1 DCAF17 ZNF181 CCDC149 HOXC9 PSTPIP1 MUCL3 ANGPT4 CYREN PSEN1 HSCB DDAH1 TMEM156 CRMP1 MAST4 SORBS1 KANSL1 MTARC2 CELF6 ATG101 YY2 SLIT2 FABP12 COL21A1 KCNQ3 JARID2 C1orf198 PPP1R14C ACSM2B PCDHGA11 ULBP2 KDM1B OR4D2 EEF1D HBG2 HGD ADH1B ITM2A GLMP SLC9A5 SYT1 ZNF679 BIRC3 CERS1 RARA TCEAL3 TMEM200A ZNF197 CDKN2C BAZ1B LAPTM5 HM13 F8 LYZL2 YAP1 NTRK3

Column: EMMM-13-e13466-s002.xlsx-6-symbol
Caption: 100 fold (tumors versus BRAFi‐resistant cells (in vitro)). Raw data are available in Table **EV7**  Table EV7  Click here for additional data file
Genes (107): TGIF1 IL17REL MMP2 ZRANB2 SLC25A6 PNPT1 MT4 GIMAP2 CDK14 ZNF682 OR10A6 KCNE2 TLE3 SLC9A5 STXBP5L RNASEH2B AHR RBM42 SMPDL3A FADS1 PKLR BDNF SCN9A MRPL23 PPAN-P2RY11 MMP19 TAL1 MYL6 HOXA1 PCSK7 AFF1 RCOR1 TDO2 ITGB8 ARL14EP IKBKE RBX1 TRPM4 PRAMEF20 PGLYRP1 DMAC2 ZW10 EDC4 COLGALT2 TBC1D23 ELOVL2 CCL16 C19orf84 TMX2 ITIH5 HIVEP1 TCAF1 GTF2A1 PWP1 GNG4 CBLL1 RNASE8 CRACD PHF21B DEFB121 MPLKIP PLCL1 RAB38 JPH2 ZNF839 COP1 POM121 PCSK5 ICE1 MSRB3 RPUSD2 SLC25A46 PPP1R7 REPIN1 NRP1 LRRFIP1 CBY2 REM1 AMY1B P2RY13 BMPR1B GMCL1 DBT SLC6A2 CCAR1 RPF1 ARAP1 FAM110A IL1RN ERBB2 SMAGP ZP3 SPHK1 OPALIN CEP126 GMNC KNCN ZNF596 GGA1 FAAP20 FMNL1 TAS2R1 LAMTOR2 SGO1 PDYN EGFR GREB1

Column: EMMM-13-e13466-s002.xlsx-5-symbol
Caption: 100 fold (tumors versus BRAFi‐resistant cells (in vitro)). Raw data are available in Table **EV7**  Table EV7  Click here for additional data file
Genes (206): EVPL PDGFRB ZNF410 ZNF142 RBM4 RGS1 ANKUB1 TRIQK OR2A12 CHST8 ABCA8 H2BC26 MED22 JADE1 OR1D2 PON1 CGA FKBP9 SIGIRR UGGT1 ZNF232 ANO10 SLC26A3 ALDH1L1 OR5B17 CEP192 MYO16 TNFAIP8L2-SCNM1 CXCL10 FOXD4 PITRM1 STPG1 SH3GL1 NT5DC1 ZSWIM9 C8orf58 ALOXE3 ARHGEF3 KLK8 CDK18 FYB1 CNTNAP2 CNOT12 RNF185 PLS3 BEND2 PTCD3 SLC50A1 AKAP17A CCDC27 RUMY3 MMP20 CCSER1 TBX15 POU3F1 SEMA3B ABCA5 ZNF273 PPT2 CAPSL SNX12 ARMS2 DAPK2 CAMK1 YEATS4 DARS2 NCKAP1L PRL SESN1 DYNC1I1 SAMD3 NANOG MRPL33 RAB23 TP53I11 RBM19 CCR7 BCL11B CENPI SCML4 ZCWPW1 DLG2 NPHS1 ZFP57 GPR171 ACO2 ZMIZ2 RAB6C PTPN2 PHC1 UBL4B NSUN3 ZFTRAF1 ADAD1 SLAMF9 CAPN10 METAP2 DDAH1 PSMD8 CELA2A PTPRS ORC5 AHR NREP PLEKHA7 SYBU CHD1 ZNF692 CHRM2 CFB PNRC2 RAD51D POGZ VCY1B GALNT2 CDA ANXA13 ZNF830 MB RNF186 GAS1 SEC24C TOPAZ1 AMBRA1 NIPSNAP3A ACTRT2 HABP2 KRT76 NUDT17 DUXA PTPRO SLC13A3 IFT74 PLEK2 KIF15 ZNF507 CASP4 GPATCH4 GAD2 PCDHGA3 GOLGA2 FAHD2A SELENOW IL23R CSPG5 APOLD1 ETV1 VAMP7 RPRM MAP7 TMEM14C HBS1L ZMYM3 ADORA2A ADORA1 ACTR1A PPT1 ZDHHC23 EIF3F FAM222B TTYH2 SLIT2 SNCA LRP4 PRH2 LIMS1 ZNF184 LSM4 RTL9 METTL3 MICAL2 SPMIP7 SLC38A12 RIN2 FGF21 RTN2 MADD GNAI3 SYNC DDX56 ZBTB2 ULBP1 PPM1A ZSWIM8 NOP56 LBHD1 USP50 ZEB1 MICB PF4V1 ZCCHC13 CLN3 ADNP ACVR2A TCOF1 ACAD8 PCSK6 SLC25A19 ACADS CENPH ARRDC4 GALNT8 DDR2 SUGP2 N4BP3 SMAD7

Column: EMMM-13-e13466-s002.xlsx-4-symbol
Caption: 100 fold (tumors versus BRAFi‐resistant cells (in vitro)). Raw data are available in Table **EV7**  Table EV7  Click here for additional data file
Genes (254): PCYT1A SGCA AKT1 ANO7 KRTAP20-1 FZD6 CCDC38 COLEC11 PLGLB1 DAZ3 SLC17A5 VNN2 PDE3A PNMA8B TMEM212 AMBP IRX4 AVPR1A EIF4E FAM222B SELENOK TERF2IP SNX5 LAMTOR1 SPACA7 STARD13 GAL3ST1 PRAMEF22 YDJC BBS2 PLEKHG5 CIRSR KAT2A SLC22A17 SNRNP70 MAP1LC3A GABRA1 PRY PRR23D2 RNF138 ADGRG3 CHL1 PSMA1 GAB4 ZNF451 BCL7A LEMD2 DGKB CXADR RXFP4 INTS6 MTIF3 ZNF607 C18orf32 DTNA CCDC154 HDAC9 NIPA1 SHOC2 CPSF4L SULT1A3 PIGA KRTAP25-1 NAGA DNALI1 ELMO3 KBTBD11 P4HA1 IL36RN MYO1H MSH5 FMN1 WTAP ELL2 OR8K5 TAC3 SHLD1 ZNF205 CD37 HRH2 PSMD14 KDM4A PRAMEF20 WASF3 RAD18 SLC6A17 PPWD1 SLC24A5 ZUP1 RGMA WDR19 SACK1A ZCCHC14 ZDHHC9 APTX PLAGL1 UPK1B YJU2 WNT16 LCP2 LY6G6F PDYN USF3 SMC4 INHA GHR DST HYAL1 CCDC158 ARPP21 DMTN OR8A1 GTF2IRD2 PEX11A RPL17 CITED1 EIF1 SAMSN1 NPW PTGR2 BOLL ZNF71 RSRC1 GNB3 APOA2 SHMT1 FBLN7 SLC25A1 MME BMP6 SACK1C SLC6A14 HNRNPF P2RX3 VKORC1 TXNRD1 HOXB6 CACNG7 ATF3 IRAK4 L1TD1 H3C2 OR10H4 OR5H15 N4BP2L1 ADH6 RHEBL1 OR9Q2 GIGYF2 XAGE1B UBR4 ARK2N KRT15 TAF12 SMAD2 CDKN2A BORCS8 SH3D19 FABP6 ARHGEF28 HEPACAM2 IL31 MPC1L RNASEL HPCAL4 DBNDD2 STON1-GTF2A1L CTAG2 ABHD2 AGXT DEPTOR TRPM6 C1orf52 AKT3 IFT74 CRB1 TCF12 SYBU BTN2A2 BRD3 OR2Z1 AGXT2 ANO4 USP2 PDE1C NDUFB7 MICU1 ASB7 GIPC2 EXOG PRKG2 IL6 HINT2 ICA1 RBM4B ZIC4 ARG1 GRXCR2 MRPS7 OR4C6 AACS LCLAT1 RNF151 CDKL2 DPEP3 BLOC1S5 SLC16A5 LRRC39 TBX18 ARVCF TIAL1 NELL2 MAD1L1 PI4KB TNFSF8 CAPN1 SP3 MSI2 HPCAL1 PSMA5 RHOXF2B JADE1 ASPHD2 EGFL6 SPATA31G1 LEFTY1 TNFRSF6B SMAD3 NET1 LRRC37A3 HDGFL1 TOM1 SLC7A8 FAM220A MEF2C POLR2B GLT8D2 TRIL USP17L25 TSHB NLRC4 C2 VMA22 DCT ANKRD62 EPDR1 AIFM3 GPR137 KIFAP3 ZNF596 AHCTF1 NANOGNB NAP1L2 GRHL3

Column: EMMM-13-e13466-s002.xlsx-3-symbol
Caption: 100 fold (tumors versus BRAFi‐resistant cells (in vitro)). Raw data are available in Table **EV7**  Table EV7  Click here for additional data file
Genes (969): PAG1 SIX6 HPGD PAFAH1B3 RAP2A TKTL2 MUS81 USP40 ZNF177 SPANXN2 SLC6A2 PTH2 NSUN5 FGD5 MFAP3L FER MBD3L3 GADL1 NRIP3 ARPC3 CRYGB VCAN EDEM3 B9D2 TAS2R38 SPMIP10 PGA5 PMP22 NOAZFP ALB MPHOSPH6 MOCS2 RGS10 CIMAP3 IL4 SOCS2 GLT8D1 PEX5 CCAR2 DNPEP EYS GUCD1 HNRNPL ZNF337 MTO1 PSMB11 ATAD2B SH3YL1 GPR61 TNFRSF12A STRIP2 CDH15 TIPARP EPHX1 TDRD3 MDK NECTIN2 CEACAM5 OR51F1 TAL2 ECT2 CBX5 CHST10 SRY CTCFL SDF2L1 TIMM23 NANOG CWC27 RBP7 ZSCAN10 HNMT HTR2A PET100 FCER2 ZMAT2 ELAPOR2 CITED1 SH3KBP1 HOXC11 PLPBP ATF4 KICS2 CERKL MARK2 MAGEC1 OR2AK2 B3GNT2 KIF3B CCDC8 CCDC60 AK1 PLAGL1 DEFB124 KRIT1 GRIA1 SHISAL1 CDIP1 DBX2 GSG1 CD53 CCDC88A LPL SNX4 FZD8 TYRP1 MAGEA2 UGT8 WNT10A PCBD1 SLC35A3 YLPM1 KDM5C AIMP1 NKX1-2 ZNF334 PAMR1 KLHL5 PRAMEF6 ADSL UACA TMEM147 R3HDM1 GMNN PRDM1 SIRPA TMC7 IL12B PRPF38A MGAT1 ZNF248 ZNF628 LRRD1 USP17L12 LIMS4 COMMD1 MCOLN2 NTMT1 S100A6 UNG INVS DMC1 EDEM1 FHL2 GPR161 TLK2 CD6 ROCK1 PASK NOMO2 CASP12 GTF3A BNIP2 STRADB ALKBH3 CAD OR5L2 HIF3A CYP11A1 IFNAR1 FDFT1 CFTR MTHFR IFRD2 NPIPB9 SERF2 TRIM16 NKD2 FBXW5 TRAPPC6B GJB5 STPG3 SLX1B LPAR6 RABL3 TCAF2 PTPRR CBX1 CCDC89 CHPF SYCE2 GLYCTK TPD52L1 TAS2R20 BPIFC ITGB3 THRA ANKRD45 ISG15 TAF6 RNASE4 PPP2R5E CSNK1G2 FABP1 ST3GAL6 CMAS CMKLR2 FXYD6 CD200 GPR142 SHISA5 BBIP1 CUX1 PKD1L2 ABHD10 MYBPHL RPL10 SCGB1C2 IGSF10 ZNF865 SYT7 RECQL5 ANK2 ZMAT1 FUBP3 CGB3 IPO4 OPN1MW2 PLEKHG7 CDC50A ARF4 BMX VRTN FMO2 SPATA22 LDHB CARD9 RDH16 HNF4A FBXL8 FOXP1 SCARA5 SEMA3E OR51B5 NELL1 TFDP2 HLA-DRB5 ISM1 NEMF TMEM68 OS9 IFT56 DHX34 FGF4 ZBTB3 SORBS2 KLF3 A4GNT DNAJC6 NUFIP1 CSAG3 REPIN1 GPM6A ATP8B2 METTL3 MRPL14 IL22 KRT8 MUC1 SCN5A LTBR C16orf82 UBE2H ZFHX3 LIMK2 TRPV5 OR5P3 RBMY1J MED15 DNAJC5 ARID1A DRD3 UFM1 HADH PIWIL3 SULT6B1 PCOLCE RNF38 CASP1 REG3A KIAA2013 PDE11A FAM9B IPO8 PEX2 ADAMTS20 UBE2E1 CCL14 NES ADNP PARP16 RABGEF1 WWOX METAP1D EIF3K BTBD9 HAPSTR1 TMEM200C CFHR4 PMFBP1 PCDHA6 PHOX2B ABLIM1 SMR3A PLD3 CHCHD1 EDDM3A DAG1 RETSAT PALM2AKAP2 ZNF490 CLDN22 NR3C1 PRKAR1B MMP2 PRKAA2 TMEM100 MFAP2 GP5 MRPL44 SPATS1 C10orf105 OSBPL10 PAXBP1 SREK1 TRPT1 C3orf70 FKBP11 SLC6A20 TMSB10 ADAP1 PRELID3A TNXB BRCA1 PITX2 CNTRL PARP15 CCR1 CDH26 PTGIS SPATC1L LILRB1 PPP1R15B DYNLT1 RAB40C SHOX RNF150 NUP58 GCNT1 WDR81 DHX15 TASOR2 FCRL5 CAPSL PSMC5 CYBRD1 PCDHA5 RXFP1 LDAH CDC25A GANAB BRINP2 DPM2 RRM1 STK25 BNIP3L TMEM179B OSBPL1A MZT2A CEP170 IL1RAPL2 CFP HOXA10 ZNF143 CHRNA10 NEK3 PTCH1 SLC61A1 RBP3 DCTN6 FGF1 MEN1 SIN3A MBD4 GC ASIC2 KRT24 COPS7A LCE1D NAV2 LIN9 GUCA1B NDUFAF1 NREP JAKMIP3 KDM6B FBXW9 SLC39A1 FAHD1 BBX ITPRID2 ZBTB20 UBA3 RNF216 PGM3 RIOX1 IREB2 DRC10 NOL4 GAREM2 PINLYP PRAMEF8 TENT5B TRMT13 ZNF701 ANAPC5 JPT1 CUL4B METTL4 DDR1 ANKRD6 RAB10 VWF TNF AQP6 C3orf18 PRAMEF4 AGAP9 FBXW2 CPXCR1 BAG5 CNTROB PRMT1 PIK3R2 FAM9A CLCN5 C5orf22 TGFBR3 AKAP19 DPPA2 SLC29A3 FHDC1 LONRF2 ACVR1B PRKD3 FGFR2 SLC39A13 DZIP1L MMUT KLC3 RAF1 ZMYND8 CT47A1 ZPBP SLITRK4 LRR1 UBE2V1 SLC41A1 RALGPS2 AJUBA TAGLN RAD23B STX16 RNF170 BCAR3 TSPEAR SPRR2E TNIP1 ZNF641 DNAJB2 ZNF415 MMP12 OR5A1 RPGRIP1L RNF10 GPR52 RANBP9 OR5B2 SPATA31F1 TBCE PCDHA2 CYP2A7 TMEM52B AGFG2 TC2N LARS2 MRS2 COL8A1 SLC25A33 TMEM14B KRTAP12-2 PPP2R5B CRYAB RNF24 NEB CCNF PEDS1 CCT6B NYAP2 BCL2A1 EFEMP2 BIRC3 ARFIP1 GPR62 TSPAN19 ZFP2 IL17RE ARID3B KLRF1 GFRA1 SPDYE2B AAK1 CFAP276 ACTR3B RAPGEF6 ASNS TBC1D1 UBE2V2 RND3 DPH3 GHITM TRIM49C ARC ZNF808 CXorf51A COL11A2 ARHGAP30 NASP TM4SF18 GPHB5 FAAP24 DOCK6 AOAH WIPF1 IL4I1 KCNMB2 ADAMTS10 THY1 GPR27 PHF20L1 TRPV1 DIABLO TNNT3 ACOT11 COL4A5 PRLR ALDH4A1 SLC27A3 IL1R1 NRSN2 HRG ZNF333 KCNK17 PTPRB ANP32D LSM5 GREB1 MTHFD1L CHRNA4 SLC43A1 MICAL1 TMEM239 APOBEC3G ILRUN VDAC2 LIN28B ASB16 ZNF630 RAD18 ASMT ODAM CEP70 TBC1D10C EVA1A GPT AFG3L2 SDC4 ARK2N TACC3 HSFY1 NUDT5 USP17L25 EIF3C PIGZ UBE2D3 CALR3 CFAP47 PIGV POLN YEATS2 FOXO3 GSDMD STAG2 EEF1AKMT2 SKP2 WDCP ZFHX2 SRSF2 FGD3 THAP5 LETM2 OR10G3 AFF2 TPST1 WNT8B TNNI3K SLC46A2 MIDEAS VAV1 LTV1 ZNF577 UBR1 CKMT1A TMEM18 MPIG6B NME9 ATP5MC3 TMEM59L DPM3 GLB1L FAM86B2 PHOX2A THG1L PRSS8 SPANXN1 PEX6 TOP3A SLC49A3 RHOBTB2 CORO2B CLEC4F SERF1A LRP11 FAM240A NR2F2 EHBP1 BANK1 CLCA4 SLC5A10 SELENOW GAGE1 ILF2 P2RY8 ZNF83 JAM3 SSH2 SUCLG1 PKHD1 SMAP2 SPTBN1 C1GALT1C1 PRPF39 RSKR TGIF1 ALS2CL NANOS3 SLC39A10 PARK7 MCM8 EPHA2 OR4C16 KRTAP3-1 MACF1 AFG1L KLHL32 ATP5F1D SUMF2 NAV1 CSPG5 ZNF225 CBL FBXO38 CLEC12A HCRT SYNJ2BP ERAP1 UBD TEX47 ZNF331 TAAR2 OR2AE1 OR52N2 CSF3 LCE3A CHD5 PTPRA UNC13D BPY2 GPC2 BEST3 SOX6 ASCL3 RIPK2 TCF23 CLC SCUBE1 PPFIA2 SMIM8 MBIP MCFD2 MTUS1 VGLL1 LAPTM4A LRRC38 ANKRA2 GFPT1 SLC35H1 DEPDC5 TNPO2 PDE1A H1-2 PSMA5 MAGEA2B TAP1 ANKRD7 KCNJ15 RAB8B KLRD1 HEPACAM2 PEMT LMX1A NDC1 ACIN1 TRIP12 ZNF431 CALU YTHDC2 ATP5MK LDB3 KLK8 MICAL2 RAB3IP SGMS2 CPNE1 DALRD3 RRAD LILRA1 SLC7A7 ALG6 SLC12A3 PHF24 DCLRE1A KCNC1 RASL11A KRTAP12-3 TRIM63 NIPBL NUAK1 BCAN ALDH3A1 SASS6 RIPOR1 POSTN LTA CXCR4 MYO3A ZBBX SPATA31G1 DLK2 CALCRL PRIM2 S100A13 OR8A1 DNMT1 CARS2 MEPE GALNS PAGE1 OSBPL6 RNASE1 PICK1 YARS1 GLI1 MC5R OXGR1 NDUFC2 CFAP61 PELP1 DCAF5 BDNF PTCD1 SHANK2 PRAG1 PTHLH CYLC1 RPLP1 OR4K1 C19orf81 CHCHD2 CST7 LRRC45 ANXA8 SF3B5 ACR SDCBP2 ST7L UBXN11 ZFAND6 OAZ1 HECA FBXL20 GAGE2A PDE6A VTI1B YARS2 IL36R VN1R2 GNRH2 ITCH GMDS TPTE2 OR1M1 DCX TRAF4 TMEM39A MAGEE1 SYTL4 IFNL3 CRHR2 LRRC18 CORO2A AKR1B10 WNK1 IDH2 C22orf31 KANSL1 IFT70A CUL7 ZC3HC1 NDUFS2 ZSWIM3 EQTN PNPLA2 GOLGA6L22 DCAF7 FAM13B SNRK GRK2 TMCO2 LRRC74B ZNF479 CD79B MED18 NEUROG1 KRT222 TCP11L1 MAF ETFB ENTPD8 LRRC28 ZC4H2 GPATCH2L CCDC70 SETMAR CENPQ ASB10 TLCD4 UHRF2 GGA2 XPNPEP2 RBM12 FOXN3 TBC1D2B MBTPS2 RUNDC3A TUBB4A PIF1 GLRB CDC123 SSX7 ZFAND5 ZMIZ2 PDK4 TNFSF14 TMC1 ANTXR2 WNK4 SLC71A1 GYPB CLEC1A PHF7 SUGP1 QTMAN NT5C1B CCDC116 TSPAN6 GLRA3 TREX1 ORMDL3 ASL XRCC6 ESR2 DLGAP1 NKX1-1 KRT16 RGMA ORMDL1 MSL3 PDLIM2 ASB15 SNAP23 ZNF544 SSUH2 LDHD DDX4 CCS REPS2 CENPS-CORT CCDC47 NDUFB1 TM4SF20 PFN3 DMD CAMTA2 FIP1L1 KIAA1217 CLIP1 SYNE2 FUCA1 FCGR3B PCNA GPX4 HASPIN DNMT3B DTWD1 LOXHD1 XAGE1B CDH17 YDJC OBSCN ZNF813 TADA2A PPP1R18 ARL13B SLC52A1 PTPRN RNF26 ODAD3 SOCS6 TTC39C ZNF563 OTOF SLC67A2 FA2H SPX HSD17B3 PNMA6A SMC5 SYNM ARSB CHRNA1 BGLAP RBMY1B ADAR KLF7 NAALADL1 SGSM2 KLF13 FYTTD1 NDUFA13 SPATA12 HMOX2 PTH1R KIAA1210 EID3 ZBTB17 CPNE4 GLB1L2 GABRD

Column: EMMM-13-e13466-s012.xlsx-Figure_2-Unnamed_0
Caption: Source Data for Figure 2  Click here for additional data file
Genes (25): DDAH1 AFAP1 C1orf198 TGIF1 SMAD3 TCEAL3 SLIT2 NREP PKIG SLC9A5 MMP2 CDK14 SEMA3B TFPI LOXL3 PMEPA1 AQP1 EGFR ST8SIA5 BIRC3 GBP2 IL6 TLE4 TIPARP PDGFRB
